Paper: PMC8024738
Gene lists read by software from the paper's tables and supplementary files (Rummagene). Names were converted to human gene symbols, whatever the organism studied; row order is not kept.

Column: MOL2-15-901-s002.xlsx-S1_targeted_sequencing_panel-Table_S1_Targeted_next-generation_DNA_sequencing_panel
Caption: capture 243 gene panel to assess mutations and copy‐number status, as described before (Table **S1**)  Table S1. Custom upper gastrointestinal cancer‐specific targeted next‐generation DNA sequencing panel overview. Table S2. Baseline characteristics comparing patients whose biopsies were used with those whose biopsies were not used for custom GI‐specific next‐generation targeted sequencing. Table S3. Genomic alterations and associations with response to neoadjuvant chemoradiotherapy in patients with oesophageal adenocarcinoma. Table S4. Genomic alterations and associations with response to neoadjuvant chemoradiotherapy in patients with oesophageal squamous cell carcinoma. Table S5. Gene promoter methylation status and association with response to neoadjuvant chemoradiotherapy in patients with oesophageal adenocarcinoma. Table S6. Gene promoter methylation status and association with response to neoadjuvant chemoradiotherapy in patients with oesophageal squamous cell carcinoma  Click here for additional data file
Genes (239): AKT1 AKT2 AKT3 ALK ALPK2 APC AR ARAF ARHGAP26 ARHGAP6 ARID1A ARID1B ARID2 ATM AXL B2M BAK1 BCL2 BCL2A1 BCL2L1 BCL2L12 BCL2L2 BCL6 BCL9 BCOR BCORL1 BIRC5 BLM BRAF BRCA1 BRCA2 BRD4 CA9 CACNA2D3 CASP3 CASZ1 CCND1 CCND2 CCND3 CCNE1 CCSER1 CD274 CD44 CDH1 CDK1 CDK12 CDK2 CDK4 CDK5 CDK6 CDK8 CDK9 CDKN1A CDKN1B CDKN1C CDKN2A CDKN2B CDKN2C CHL1 CHRD CIC CLDN18 CRIP1 CRKL CSMD1 CTNNA1 CTNNA3 CTNNB1 CTSB CXCL10 CXCL8 DOCK2 E2F1 E2F3 EGFR ELF3 ELMO1 EP300 EPHB3 EPHB6 ERBB2 ERBB3 ERBB4 ERBIN ETV4 EYA4 FAT1 FAT2 FAT3 FAT4 FBXW7 FGF19 FGF3 FGF4 FGFR1 FGFR2 FGFR3 FGFR4 FHIT FRS2 GAB1 GAB2 GATA4 GATA6 GLI3 GLIPR1 GNAS HES1 HGF HLA-A HLA-B ID1 IDH1 IDH2 IGF1R IGF2 IGF2BP3 IGF2R ING5 IRF2 JAK2 KDM6A KEAP1 KIF13A KIT KLF12 KLF5 KMT2C KMT2D KRAS LARP4B LRP1B LRP6 MACF1 MACROD2 MAGI3 MAP2K1 MAP2K2 MAP2K4 MAP3K1 MAP3K5 MAP3K7 MAP3K8 MAP3K9 MAPK1 MAPK3 MCL1 MDM2 MECOM MET MSH2 MSH6 MTOR MUTYH MYB MYC MYD88 NEGR1 NEIL2 NF1 NFE2L2 NKX2-1 NOTCH1 NOTCH2 NOTCH3 NOTCH4 NR2F2 NRAS PAK1 PALB2 PARD3B PAX9 PBRM1 PCGF6 PDCD1LG2 PDE4D PDGFRA PDGFRB PGM5 PHLDA1 PIK3CA PIK3CG PIK3R1 PLK2 POLB POU5F1B PREX2 PRKN PTCH1 PTCH2 PTEN PTPN23 PTPRD RASA1 RASSF7 RB1 RBPJ RICTOR RNF43 RPTOR RUNX1 RUNX1T1 RUNX3 SFRP4 SMAD2 SMAD3 SMAD4 SMARCA4 SMARCA5 SMO SMURF1 SOHLH2 SOX2 SOX9 SRC STAT3 STAT6 STK11 SYNE1 TCF7L1 TCF7L2 TERT TGFBR2 TLN1 TLR4 TP53 TP63 TP73 TRAF2 TSC1 TSC2 USP9X VEGFA VPS13A WT1 WWOX YAP1 ZNF217 ZNF750

Column: MOL2-15-901-s002.xlsx-S3_OAC_genetic_associations-Table_S3_Genomic_alterations_and_associations_with_response_to_neoadjuvant_chemoradiotherapy_in_patients_with_oesophageal_adenocarcinoma
Genes (28): ATM BRCA2 CASP3 CCND1 CCND2 CCND3 CCNE1 CDK12 CDKN2A CDKN2B CSMD1 CTSB EGFR ERBB2 ETV4 GAB2 GATA4 GATA6 IRF2 KRAS MYC NEIL2 PDCD1LG2 PTPRD SMARCA4 SMURF1 TP53 VEGFA

Column: MOL2-15-901-s002.xlsx-S5_OAC_MSP-Table_S5_Gene_promoter_methylation_status_and_association_with_response_to_neoadjuvant_chemoradiotherapy_in_patients_with_oesophageal_adenocarcinoma
Genes (8): CDKN2A CHFR MGMT MLH1 NDRG4 RASSF1 RUNX3 TFPI2
